Paper: PMC13592155
Source: Rummagene, which extracts columns of genes from supplementary tables. Genes are given as human symbols even where the study used another organism, and not in the table's order.

Column: v1.xml-Table_2-Gene
Genes (9): MT-CO2, MT-ND6, MT-ND5, MT-ND1, MT-ATP8, MT-ATP6, MT-CYB, MT-ND2, MT-CO1
